Paper: PMC11726853
Gene lists read by software from the paper's tables and supplementary files (Rummagene). Names were converted to human gene symbols, whatever the organism studied; row order is not kept.

Column: cimb-46-00814.nxml-Table_12-Variable
Genes (8): HGF, IL2, IL3, IL4, IL6, IL7, KITLG, VEGFA

Column: cimb-46-00814.nxml-Table_14-Variable
Genes (14): CCL2, CCL5, CSF1, CXCL10, HGF, IL10, IL13, IL2, IL4, IL7, IL9, MIF, TNF, VEGFA

Column: cimb-46-00814.nxml-Table_15-Variable
Genes (10): HGF, IL15, IL17A, IL18, IL4, IL6, IL7, IL9, MIF, TNF
